Paper: PMC4262117
Source: Rummagene, which extracts columns of genes from supplementary tables. Genes are given as human symbols even where the study used another organism, and not in the table's order.

Column: 12859_2014_6633_MOESM1_ESM.xlsx-C1-Unnamed_5
Caption: over multiple time-points or conditions. The details of the datasets are listed in Table **1**  Additional file 1: Table S1: A list of the 5667 genes included in this study and the contents of all of the sixteen clusters at all of the adopted δ values. (XLSX 261 KB)
Genes (164): AATF AFG2A ALG1 ARRB1 BMS1 BUD23 CDH17 CTU2 DDX19B DDX47 DDX52 DENND2B DHODH DHX15 DHX16 DIS3 DKC1 DNAJC21 DNTTIP2 DPH1 DPH2 DUS1L DUS3L DUSP12 EBNA1BP2 ECM1 EIF1 EIF3B ELP1 ELP2 ELP3 EMG1 ESF1 EXOSC1 EXOSC10 EXOSC4 EXOSC5 EXOSC6 FAF1 FCF1 GAR1 GFM1 GRWD1 GTPBP4 HAS1 HEATR1 HGH1 IL2RG IMP3 IMP4 KCNH2 KRI1 KRR1 LRP1 LSG1 LTV1 MAK16 MBD5 METTL1 MPHOSPH10 MRTO4 NGDN NHP2 NIP7 NMD3 NOB1 NOL6 NOP10 NOP14 NOP16 NOP2 NOP56 NOP58 NOP9 NRP1 NSA2 NSMCE3 NUP133 OGFOD1 OTUB2 PAK1IP1 PDCD11 PES1 PEX5 PNO1 POLR1A POLR1B POLR1C POLR1E POLR1F POLR1G POLR2E POLR2H POLR2L POLR3D POLR3K PPARD PPT1 PUM3 PUS3 PUS7 PWP1 PWP2 RAI1 RASL10B RBM28 RCL1 REXO4 RIOK2 RPF1 RPF2 RPH3AL RPUSD2 RRP1 RRP12 RRP15 RRP8 RRP9 RRS1 RSL1D1 RSL24D1 RUVBL1 SBDS SCARF2 SHQ1 SLX9 SNU13 SOFU1 SRFBP1 SRSF5 STK3 SURF6 TARBP1 TBL3 TMA16 TRMT1 TRMT10A TRMT11 TRMT44 TRMT61A TRUB1 TSR1 TSR2 TTC4 TYW1 UCK1 URB1 URB2 URM1 UTP11 UTP15 UTP18 UTP20 UTP23 UTP3 UTP4 UTP6 VSX2 WDR12 WDR36 WDR4 WDR43 WDR46 YRDC

Column: 12859_2014_6633_MOESM1_ESM.xlsx-C1-Unnamed_7
Genes (133): AATF AFG2A ARRB1 BMS1 CTU2 DDX47 DDX52 DHX15 DKC1 DNTTIP2 DPH1 DPH2 DUS1L DUS3L DUSP12 EBNA1BP2 ECM1 EIF3B ELP1 ELP2 ELP3 EMG1 ESF1 EXOSC10 EXOSC4 EXOSC6 FAF1 GAR1 GFM1 GRWD1 GTPBP4 HAS1 HEATR1 HGH1 IL2RG IMP3 IMP4 KCNH2 KRI1 KRR1 LSG1 LTV1 MAK16 MBD5 METTL1 MPHOSPH10 MRTO4 NGDN NHP2 NIP7 NMD3 NOB1 NOP14 NOP16 NOP2 NOP56 NOP58 NOP9 NRP1 NSA2 NSMCE3 OTUB2 PAK1IP1 PDCD11 PES1 PEX5 PNO1 POLR1A POLR1B POLR1C POLR1E POLR1F POLR1G POLR2E POLR3D PPT1 PUM3 PUS3 PUS7 PWP1 PWP2 RASL10B RBM28 REXO4 RIOK2 RPF1 RPF2 RPH3AL RRP1 RRP12 RRP8 RRP9 RRS1 RSL1D1 RSL24D1 RUVBL1 SHQ1 SLX9 SNU13 SOFU1 SRFBP1 SRSF5 SURF6 TARBP1 TBL3 TMA16 TRMT1 TRMT10A TRMT11 TRMT61A TRUB1 TSR1 TSR2 TTC4 TYW1 UCK1 URB1 URB2 URM1 UTP11 UTP15 UTP18 UTP20 UTP23 UTP3 UTP4 UTP6 VSX2 WDR12 WDR36 WDR4 WDR43 WDR46

Column: 12859_2014_6633_MOESM1_ESM.xlsx-C1-Unnamed_9
Genes (89): AFG2A BMS1 DDX47 DDX52 DUS1L DUSP12 EBNA1BP2 ECM1 ELP1 ELP2 ELP3 ESF1 EXOSC10 EXOSC6 FAF1 GAR1 GRWD1 GTPBP4 HAS1 HEATR1 IL2RG IMP3 IMP4 KCNH2 KRR1 LSG1 LTV1 MAK16 MBD5 METTL1 MPHOSPH10 MRTO4 NGDN NHP2 NIP7 NMD3 NOB1 NOP14 NOP16 NOP2 NOP58 NOP9 NRP1 NSA2 NSMCE3 PAK1IP1 PDCD11 PES1 PNO1 POLR1A POLR1C POLR1E POLR1F POLR1G POLR2E POLR3D PUM3 PUS7 PWP1 RASL10B RBM28 REXO4 RIOK2 RPF1 RPF2 RPH3AL RRP1 RRP12 RRP8 RRS1 RSL1D1 RSL24D1 SLX9 TBL3 TRMT1 TSR1 TSR2 URB1 URB2 UTP11 UTP20 UTP23 UTP3 UTP4 UTP6 VSX2 WDR12 WDR36 WDR4

Column: 12859_2014_6633_MOESM1_ESM.xlsx-C1-Unnamed_11
Genes (46): BMS1 DDX52 EBNA1BP2 ECM1 ELP2 ELP3 GRWD1 HAS1 IMP3 LTV1 MAK16 METTL1 MPHOSPH10 NIP7 NMD3 NOP14 NOP2 NOP9 NSA2 NSMCE3 PAK1IP1 PDCD11 PES1 PNO1 POLR1C POLR1F POLR1G PUM3 PWP1 RBM28 RIOK2 RPF2 RPH3AL RRP1 RRP12 RRP8 RRS1 RSL24D1 TBL3 TRMT1 TSR1 URB1 UTP3 UTP4 WDR12 WDR4

Column: 12859_2014_6633_MOESM1_ESM.xlsx-C1-Unnamed_13
Genes (16): DDX52 ELP2 GRWD1 IMP3 MPHOSPH10 NMD3 NOP14 NOP2 PES1 POLR1F POLR1G PWP1 RPF2 RPH3AL TBL3 WDR4
